Paper: PMC9803183
Gene lists read by software from the paper's tables and supplementary files (Rummagene). Names were converted to human gene symbols, whatever the organism studied; row order is not kept.

Column: pone.0277576.s004.docx-0-Abbreviation
Caption: of patients with IBD [33], we selected specific markers listed in the Supplementary Materials (**S2 Table**)  A list of 16 ELISA kits used for biomarker detection.(DOCX)  Click here for additional data file
Genes (12): CD14 FABP1 FABP2 IGF2 IL18 LBP MBL2 MMP14 MMP9 PROK1 TIMP1 TNFRSF11B
